Gene lists read by software from the paper's tables and supplementary files (Rummagene). Names were converted to human gene symbols, whatever the organism studied; row order is not kept.

Genes (863): AACS AAK1 AARSD1 AASDH ABCE1 ABCF3 ABHD4 ACAD10 ACCS ACER3 ADAM32 ADAMTS10 ADAMTS6 ADAMTSL5 ADARB1 ADCY6 ADNP ADPRH AFF1 AGAP6 AIG1 AIP AKAP11 AKAP13 AKR1B1 ALG8 ALKBH6 AMD1 AMN1 ANK1 ANK2 ANKAR ANKRD36C ANKRD37 ANKRD45 ANKRD54 ANKRD7 ANKZF1 ANO2 AP1M2 APBB3 APLF ARAP1 ARHGEF10 ARHGEF28 ARHGEF40 ARHGEF7 ARID4A ARIH2 ARL16 ARL6 ARMH1 ARMH3 ARVCF ASIC1 ASIC3 ASXL2 ATG13 ATG16L2 ATG4B ATG7 ATP11A ATP6AP2 ATP6V1D ATP8B4 AVIL AXDND1 AZI2 B4GALT1 BAP1 BCAS3 BCO2 BKGD BPNT1 BRD9 BRF1 BRPF3 BTBD19 C14orf39 C19orf12 C1orf216 C20orf203 C3orf18 CA5B CAAP1 CABCOCO1 CACTIN CAPN3 CAPS2 CARD19 CARD8 CARS2 CASD1 CASP3 CAST CATSPER1 CATSPERD CBR4 CBX1 CC2D1A CCDC138 CCDC142 CCDC163 CCDC24 CCDC57 CCDC62 CCDC7 CCDC90B CCHCR1 CCM2 CCNB1IP1 CCNDBP1 CCNL2 CCNT2 CCT5 CD44 CD46 CD53 CD55 CD99L2 CDC16 CDC25C CDC42SE1 CDC7 CDK2 CDK4 CDK5RAP1 CDK5RAP3 CDK6 CDKN2C CEACAM21 CELF1 CENATAC CENPE CENPT CEP192 CEP295 CEP57 CERS5 CFAP298-TCP10L CFAP70 CFH CHCHD5 CHEK2 CHKA CHKB CHMP3 CHTOP CIRBP CLDN12 CLK3 CLOCK CLPTM1 CLTCL1 CMPK1 CMTM7 CNNM2 CNOT1 CNOT2 COASY COL4A6 COMMD7 COP1 COPZ1 CPA5 CPAP CRCP CRYZ CSF2RB CSPP1 CSTPP1 CTDSPL2 CUL9 CUTA CYB5R3 CYB5R5 CYBC1 CYP2J2 CYTH4 D2HGDH DAGLB DAP3 DCT DCTN3 DCUN1D1 DCUN1D4 DDAH1 DDB1 DDX11 DDX3X DDX41 DDX47 DDX50 DDX55 DECR2 DEF8 DENND10 DENND1A DENND6A DEPDC1B DERA DERL2 DERL3 DFFB DGKQ DGKZ DHRS11 DLG4 DMTF1 DNAH14 DNAJA1 DNAJC24 DNAJC7 DNM1L DNMT1 DOCK2 DPAGT1 DPY19L3 DSN1 DTL DVL1 DYM DYNC1I2 DYNC2I1 DYRK1B EBAG9 ECT2 EEF2KMT EFCAB5 EGF EGLN2 EHMT1 EIF2A EIF2AK4 EIF4A1 EIF4A2 EIF4B EIF4G2 EIF5 ELK4 ELMOD3 ELOC ELP2 EME2 ENOSF1 EOLA2 EPHA1 ERAL1 ERC1 ERC2 ERGIC3 ERLEC1 ERLIN1 ERMARD EVA1C EXOG FAM219B FAM228B FAM3A FAM53A FAM81A FAM91A1 FAXC FBH1 FBRS FBXO5 FCGR2B FCGRT FCHSD2 FHAD1 FIGNL1 FKBP10 FKTN FLOT1 FMO4 FPGS FRZB FSTL3 FXR2 FYCO1 FYN FYRD1 G2E3 GALE GALNT14 GALNT6 GCKR GCNT2 GDPD2 GEMIN5 GFM1 GIGYF2 GIT2 GKAP1 GMFG GMPPA GNB1L GPR173 GRB10 GRB2 GRINA GTF2H1 GTPBP3 GUCY1A1 GUF1 GUK1 GYPB GYPE HAL HAUS4 HAUS6 HAX1 HDAC10 HDAC7 HEPH HERC5 HERPUD2 HEXA HGD HIPK1 HJURP HLA-F HMCES HMG20B HMGN2 HNRNPA1 HNRNPDL HNRNPH1 HOMER2 HOOK2 HPF1 HPS3 HSD17B4 HSD17B6 HSF1 HSP90AB1 HSP90B1 HUWE1 IDS IFNAR2 IFT122 IFT140 IFT54 IFTAP IL12A ILF2 INSIG2 IPO4 IQCH IRAG1 IRF3 ITCH ITGAM ITGB3BP IVNS1ABP KAT6B KAT7 KDM1A KDM1B KDM5A KDM5C KIAA0586 KIF1B KIF20A KIF20B KIF22 KIF24 KIF3A KIF9 KLC2 KNSTRN KRABD3 LAIR1 LETMD1 LIAS LIN37 LIPE LIPT1 LIX1L LMCD1 LMO7 LRRC37A2 LRRC39 LSS LTAP1 LTBR LUC7L2 LUC7L3 LY75-CD302 MACF1 MACROH2A1 MAP2K7 MAP3K10 MAPK8 MAPKBP1 MATK MATR3 MCU MED15 METAP1 METTL22 METTL3 METTL5 MGA MIB2 MIGA1 MMAB MNMIP1 MOGS MON2 MORN1 MORN2 MOV10L1 MPHOSPH9 MPPE1 MROH1 MROH8 MRPL20 MRPL24 MRPL38 MRPL55 MRPS15 MRPS23 MRPS6 MSH4 MSTO1 MTA1 MTBP MTCH1 MTERF1 MTERF4 MXD1 MXRA8 MYLK4 MYO19 MYO9B NAA60 NAALAD2 NAV1 NBAS NBPF1 NBPF14 NBPF15 NBPF3 NCAPD2 NDUFS7 NECAP2 NEDD1 NEK2 NEK7 NELFA NEMF NET1 NIPA2 NIPSNAP2 NIT2 NLK NLRC5 NMNAT3 NOL10 NOL8 NOTCH2NLA NPAT NPHP4 NPIPB12 NPL NPLOC4 NR1H3 NR2C2 NR4A1 NRDE2 NRF1 NSD2 NSRP1 NT5C3A NT5DC3 NUDT13 NUMA1 NUP160 NUP58 OARD1 ODR4 OFD1 OGT ORC5 OXA1L PAF1 PAQR3 PARP15 PARPBP PBX3 PCBP4 PDE8A PDPK1 PDS5A PELP1 PER3 PEX6 PFKM PGAP1 PGAP2 PGRMC2 PHACTR4 PHF20 PHF21A PHIP PI4KA PIAS1 PIGN PIK3C2A PISD PIWIL4 PJA2 PLA2G6 PLBD2 PLCD1 PLD3 PLEKHH3 PLPP5 PLSCR1 PLTP PMS1 PNISR PNN POC1B POC5 PODXL POLD1 POLK POLR1B POPDC2 PORCN PPFIA1 PPFIBP1 PPIG PPOX PPP2R5A PPP3CA PPP6R3 PRDM15 PRDM5 PRKRIP1 PRPF3 PRUNE1 PSMB7 PSMC3IP PSMD13 PSMD4 PSMG4 PSPH PTCD2 PTGS1 PTK2 PUS7 PWWP3A PXK PYCR1 QARS1 QRICH2 QTGAL QTMAN RAB11FIP1 RAB15 RAB6B RABGGTB RACGAP1 RAD21 RAD51AP1 RAD54B RALB RANBP17 RANBP3 RASGRP1 RASGRP4 RBM11 RBM15 RBM33 RBM39 RBM5 RBPJ REL REPS1 RETREG3 REX1BD RFC5 RHBDF1 RHBDF2 RHCE RHOT2 RICTOR RINT1 RIT1 RNF123 RNF2 RNF217 RNF41 RNF8 RORA RPAP2 RPGRIP1L RPL13A RPL41 RPS10-NUDT3 RPS12 RPS15 RPS6KA4 RPS6KB1 RPS6KB2 RPUSD3 RRAGD RSRC2 RTN1 RUNX1T1 RWDD2B RWDD4 RXRB RYR2 RYR3 SAT2 SCAF8 SCAMP4 SCARF1 SCLT1 SCLY SCMH1 SEMA3F SENP7 SEPTIN1 SEPTIN2 SEPTIN5 SERPINB6 SETD2 SETD7 SFI1 SFMBT1 SFT2D1 SGO1 SH3TC2 SHFL SIRAL1 SIRT2 SIRT6 SKA1 SKA2 SKA3 SKP1 SLC22A17 SLC25A17 SLC25A19 SLC27A3 SLC2A6 SLC2A8 SLC2A9 SLC35B4 SLC35D4 SLC38A12 SLC38A2 SLC38A6 SLC44A2 SLC6A9 SLC7A6 SMARCD3 SMARCE1 SMC4 SMG6 SMUG1 SMYD2 SNAP23 SNRPA1 SNX1 SNX11 SNX13 SNX16 SNX4 SORBS1 SPAG4 SPATS2L SPDL1 SPEG SPIDR SPIN1 SRFBP1 SRPK2 SRRM1 SRRM2 SRSF1 SRSF2 SSH3 SSR1 ST7L STAB1 STAC3 STAM STAP2 STARD4 STAT2 STIL STK25 STRIP2 STX10 SUCLG1 SUGP1 SUMF1 SUN1 SURF2 SYMPK SYNE1 SYNE4 TAB2 TACC2 TAF1A TAF1D TAF2 TAFAZZIN TANGO2 TAPBP TARDBP TASP1 TATDN1 TBC1D1 TBC1D2B TBCD TBCEL TCF3 TCF7L2 TCP1 TEK TENT2 TEPSIN TET2 TEX264 TFRC THAP6 THEM4 THTPA TLK2 TM2D3 TM7SF3 TMBIM6 TMEM135 TMEM144 TMEM14B TMEM185A TMUB2 TMX3 TNFSF13B TNPO3 TNRC6A TNS2 TOX4 TPCN1 TPCN2 TRA2A TRAM1 TRAPPC2 TREX2 TRIM10 TRIM16 TRIM26 TRIM27 TRIM3 TRIM33 TRIT1 TRMO TRMT1 TRPC1 TRPC4AP TRPM4 TRPV2 TSEN15 TSGA10 TSLIG1 TSPAN14 TSPAN31 TSPAN6 TSTD1 TTC19 TTC23 TTC39B TTC8 TTLL7 TTPAL TUBD1 TUBGCP5 TUT4 TWF1 TXNDC11 U2AF1L4 UBA6 UBE2F UBE2T UBE3A UBXN2B UGGT2 ULK4 UQCC1 USP10 USP11 USP21 USP30 USP34 USP39 USP50 USP8 UTP25 VAC14 VEPH1 VPS33B VPS37C VPS51 VRK1 WASHC2C WDR27 WDR35 WDR36 WDR45 WIPF2 XNDC1N XPO4 XPO6 XPOT XRCC5 XRRA1 YBX1 YTHDC1 ZC3H18 ZC3H6 ZCCHC10 ZFAND4 ZFPL1 ZFYVE19 ZKSCAN5 ZMYM2 ZNF133 ZNF160 ZNF169 ZNF180 ZNF19 ZNF221 ZNF222 ZNF223 ZNF23 ZNF277 ZNF346 ZNF35 ZNF430 ZNF44 ZNF474 ZNF561 ZNF568 ZNF571 ZNF592 ZNF628 ZNF638 ZNF658 ZNF7 ZNF75A ZNF814 ZNF821 ZNG1E ZSCAN29 ZSCAN32 ZYX
Column: NIHMS962049-supplement-2.xlsx-Table_S9-Unnamed_1; NIHMS962049-supplement-2.xlsx-Sheet2-Unnamed_1
Caption: to PCR with primers spanning target sequences alternatively bound by WT versus MUT SRSF2 (**Supplementary Table S14**)

Genes (856): AACS AAK1 AARSD1 AASDH ABCE1 ABCF3 ABHD4 ACAD10 ACCS ACER3 ADAM32 ADAMTS10 ADAMTS6 ADAMTSL5 ADARB1 ADCY6 ADNP ADPRH AFF1 AGAP6 AIG1 AIP AKAP11 AKAP13 AKR1B1 ALG8 ALKBH6 AMD1 AMN1 ANK1 ANK2 ANKAR ANKRD36C ANKRD37 ANKRD45 ANKRD54 ANKRD7 ANKZF1 ANO2 AP1M2 APBB3 APLF ARAP1 ARHGEF10 ARHGEF28 ARHGEF40 ARHGEF7 ARID4A ARIH2 ARL16 ARL6 ARMH1 ARMH3 ARVCF ASIC1 ASIC3 ASXL2 ATG13 ATG16L2 ATG4B ATG7 ATP11A ATP6AP2 ATP6V1D ATP8B4 AVIL AXDND1 AZI2 B4GALT1 BAP1 BCAS3 BCO2 BKGD BPNT1 BRD9 BRF1 BRPF3 BTBD19 C14orf39 C19orf12 C1orf216 C20orf203 C3orf18 CA5B CAAP1 CABCOCO1 CACTIN CAPN3 CAPS2 CARD19 CARD8 CARS2 CASD1 CASP3 CAST CATSPER1 CATSPERD CBR4 CBX1 CC2D1A CCDC138 CCDC142 CCDC163 CCDC24 CCDC57 CCDC62 CCDC7 CCDC90B CCHCR1 CCM2 CCNB1IP1 CCNDBP1 CCNL2 CCNT2 CCT5 CD44 CD46 CD53 CD55 CD99L2 CDC16 CDC25C CDC42SE1 CDC7 CDK2 CDK4 CDK5RAP1 CDK5RAP3 CDK6 CDKN2C CEACAM21 CELF1 CENATAC CENPE CENPT CEP192 CEP295 CEP57 CERS5 CFAP70 CFH CHCHD5 CHEK2 CHKA CHKB CHMP3 CHTOP CIRBP CLDN12 CLK3 CLOCK CLPTM1 CLTCL1 CMPK1 CMTM7 CNNM2 CNOT1 CNOT2 COASY COL4A6 COMMD7 COP1 COPZ1 CPA5 CPAP CRCP CRYZ CSF2RB CSPP1 CSTPP1 CTDSPL2 CUL9 CUTA CYB5R3 CYB5R5 CYBC1 CYP2J2 CYTH4 D2HGDH DAGLB DAP3 DCT DCTN3 DCUN1D1 DCUN1D4 DDAH1 DDB1 DDX11 DDX3X DDX41 DDX47 DDX50 DDX55 DECR2 DEF8 DENND10 DENND1A DENND6A DEPDC1B DERA DERL2 DERL3 DFFB DGKQ DGKZ DHRS11 DLG4 DMTF1 DNAH14 DNAJA1 DNAJC24 DNAJC7 DNM1L DNMT1 DOCK2 DPAGT1 DPY19L3 DSN1 DTL DVL1 DYM DYNC1I2 DYNC2I1 DYRK1B EBAG9 ECT2 EEF2KMT EFCAB5 EGF EGLN2 EHMT1 EIF2A EIF2AK4 EIF4A1 EIF4A2 EIF4B EIF4G2 EIF5 ELK4 ELMOD3 ELOC ELP2 EME2 ENOSF1 EOLA2 EPHA1 ERAL1 ERC1 ERC2 ERGIC3 ERLEC1 ERLIN1 ERMARD EVA1C EXOG FAM219B FAM228B FAM3A FAM53A FAM81A FAM91A1 FAXC FBH1 FBRS FBXO5 FCGR2B FCGRT FCHSD2 FHAD1 FIGNL1 FKBP10 FKTN FLOT1 FMC1-LUC7L2 FMO4 FPGS FRZB FSTL3 FXR2 FYCO1 FYN FYRD1 G2E3 GALE GALNT14 GALNT6 GCKR GCNT2 GDPD2 GEMIN5 GFM1 GIGYF2 GIT2 GKAP1 GMFG GMPPA GNB1L GPR173 GRB10 GRB2 GRINA GTF2H1 GTPBP3 GUCY1A1 GUF1 GUK1 GYPB GYPE HAL HAUS4 HAUS6 HAX1 HDAC10 HDAC7 HEPH HERC5 HERPUD2 HEXA HGD HIPK1 HJURP HLA-F HMCES HMG20B HMGN2 HNRNPA1 HNRNPDL HNRNPH1 HOMER2 HOOK2 HPF1 HPS3 HSD17B4 HSD17B6 HSF1 HSP90AB1 HSP90B1 HUWE1 IDS IFNAR2 IFT122 IFT140 IFT54 IFTAP IL12A ILF2 INSIG2 IPO4 IQCH IRAG1 IRF3 ITCH ITGAM ITGB3BP IVNS1ABP KAT6B KAT7 KDM1A KDM1B KDM5A KDM5C KIAA0586 KIF1B KIF20A KIF20B KIF22 KIF24 KIF3A KIF9 KLC2 KNSTRN KRABD3 LAIR1 LETMD1 LIAS LIN37 LIPE LIPT1 LIX1L LMCD1 LMO7 LRRC37A2 LRRC39 LSS LTAP1 LTBR LUC7L3 LY75-CD302 MACF1 MACROH2A1 MAP2K7 MAP3K10 MAPK8 MAPKBP1 MATK MATR3 MCU MED15 METAP1 METTL22 METTL3 METTL5 MGA MIB2 MIGA1 MMAB MNMIP1 MOGS MON2 MORN1 MORN2 MOV10L1 MPHOSPH9 MPPE1 MROH1 MROH8 MRPL20 MRPL24 MRPL38 MRPL55 MRPS15 MRPS23 MRPS6 MSH4 MSTO1 MTA1 MTBP MTCH1 MTERF1 MTERF4 MXD1 MXRA8 MYLK4 MYO19 MYO9B NAA60 NAALAD2 NAV1 NBAS NBPF1 NBPF14 NBPF15 NBPF3 NCAPD2 NDUFS7 NECAP2 NEDD1 NEK2 NEK7 NELFA NEMF NET1 NIPA2 NIPSNAP2 NIT2 NLK NLRC5 NMNAT3 NOL10 NOL8 NPAT NPHP4 NPL NPLOC4 NR1H3 NR2C2 NR4A1 NRDE2 NRF1 NSD2 NSRP1 NT5C3A NT5DC3 NUDT13 NUMA1 NUP160 NUP58 OARD1 ODR4 OFD1 OGT ORC5 OXA1L PAF1 PAQR3 PARP15 PARPBP PBX3 PCBP4 PDE8A PDPK1 PDS5A PELP1 PER3 PEX6 PFKM PGAP1 PGAP2 PGRMC2 PHACTR4 PHF20 PHF21A PHIP PI4KA PIAS1 PIGN PIK3C2A PISD PIWIL4 PJA2 PLA2G6 PLBD2 PLCD1 PLD3 PLEKHH3 PLPP5 PLSCR1 PLTP PMS1 PNISR PNN POC1B POC5 PODXL POLD1 POLK POLR1B POLR2J3 POPDC2 PORCN PPFIA1 PPFIBP1 PPIG PPOX PPP2R5A PPP3CA PPP6R3 PRDM15 PRDM5 PRKRIP1 PRPF3 PRUNE1 PSMB7 PSMC3IP PSMD13 PSMD4 PSMG4 PSPH PTCD2 PTGS1 PTK2 PUS7 PXK PYCR1 QRICH2 QTGAL QTMAN RAB11FIP1 RAB15 RAB6B RABGGTB RACGAP1 RAD21 RAD51AP1 RAD54B RALB RANBP17 RANBP3 RASGRP1 RASGRP4 RBM11 RBM15 RBM33 RBM39 RBM5 RBPJ REL REPS1 RETREG3 REX1BD RFC5 RHBDF1 RHBDF2 RHCE RHOT2 RICTOR RINT1 RIT1 RNF123 RNF2 RNF217 RNF41 RNF8 RORA RPAP2 RPGRIP1L RPL13A RPL41 RPS10-NUDT3 RPS12 RPS15 RPS6KA4 RPS6KB1 RPS6KB2 RPUSD3 RRAGD RSRC2 RTN1 RUNX1T1 RWDD2B RWDD4 RXRB RYR2 RYR3 SAT2 SCAF8 SCAMP4 SCARF1 SCLT1 SCLY SCMH1 SEMA3F SENP7 SEPTIN1 SEPTIN5 SERPINB6 SETD2 SETD7 SFI1 SFMBT1 SFT2D1 SGO1 SH3TC2 SHFL SIRAL1 SIRT2 SIRT6 SKA1 SKA2 SKA3 SKP1 SLC22A17 SLC25A17 SLC25A19 SLC27A3 SLC2A6 SLC2A8 SLC2A9 SLC35B4 SLC35D4 SLC38A12 SLC38A2 SLC38A6 SLC44A2 SLC6A9 SLC7A6 SMARCD3 SMARCE1 SMC4 SMG6 SMUG1 SMYD2 SNAP23 SNRPA1 SNX1 SNX11 SNX13 SNX16 SNX4 SORBS1 SPAG4 SPATS2L SPDL1 SPEG SPIDR SPIN1 SRFBP1 SRPK2 SRRM1 SRRM2 SRSF1 SRSF2 SSH3 SSR1 ST7L STAB1 STAC3 STAM STAP2 STARD4 STAT2 STIL STK25 STRIP2 STX10 SUCLG1 SUGP1 SUMF1 SUN1 SURF2 SYMPK SYNE1 SYNE4 TAB2 TACC2 TAF1A TAF1D TAF2 TANGO2 TAPBP TARDBP TASP1 TATDN1 TBC1D1 TBC1D2B TBCD TBCEL TCF3 TCF7L2 TCP1 TEK TENT2 TEPSIN TET2 TEX264 TFRC THAP6 THEM4 THTPA TLK2 TM2D3 TM7SF3 TMBIM6 TMEM135 TMEM144 TMEM14B TMEM185A TMUB2 TMX3 TNFSF13B TNPO3 TNRC6A TNS2 TOX4 TPCN1 TPCN2 TRA2A TRAM1 TRAPPC2 TREX2 TRIM10 TRIM16 TRIM26 TRIM27 TRIM3 TRIM33 TRIT1 TRMO TRMT1 TRPC1 TRPC4AP TRPM4 TRPV2 TSEN15 TSGA10 TSLIG1 TSPAN14 TSPAN31 TSPAN6 TSTD1 TTC19 TTC23 TTC39B TTC8 TTLL7 TTPAL TUBD1 TUBGCP5 TUT4 TWF1 TXNDC11 U2AF1L4 UBA6 UBE2F UBE2T UBE3A UBXN2B UGGT2 ULK4 UQCC1 USP10 USP11 USP21 USP30 USP34 USP39 USP50 USP8 UTP25 VAC14 VEPH1 VPS33B VPS37C VPS51 VRK1 WASHC2C WDR27 WDR35 WDR36 WDR45 WIPF2 XPO4 XPO6 XPOT XRCC5 XRRA1 YBX1 YTHDC1 ZC3H18 ZC3H6 ZCCHC10 ZFAND4 ZFPL1 ZFYVE19 ZKSCAN5 ZMYM2 ZNF133 ZNF160 ZNF169 ZNF180 ZNF19 ZNF221 ZNF222 ZNF223 ZNF23 ZNF277 ZNF346 ZNF35 ZNF430 ZNF44 ZNF474 ZNF561 ZNF568 ZNF571 ZNF592 ZNF628 ZNF638 ZNF658 ZNF7 ZNF75A ZNF814 ZNF821 ZNG1E ZSCAN29 ZSCAN32 ZYX
Column: NIHMS962049-supplement-2.xlsx-Table_S9-Unnamed_2; NIHMS962049-supplement-2.xlsx-Sheet2-Unnamed_2
Caption: to PCR with primers spanning target sequences alternatively bound by WT versus MUT SRSF2 (**Supplementary Table S14**)

Paper: PMC6274620
